Gene lists read by software from the paper's tables and supplementary files (Rummagene). Names were converted to human gene symbols, whatever the organism studied; row order is not kept.

Genes (29): GTPBP4, HMOX1, PTGS2, NPR3, CYBRD1, KRT34, IL6, EGR1, OXTR, KISS1, HMGCS1, GAPDH, LIPG, ACSF2, ADA, VPS11, SOD2, NRG1, HAS2, NFE2L2, MSMO1, TGFB1, LOXL4, APOE, GPX4, DUSP1, PTGER4, COL1A2, CLCA2
Column: antioxidants-12-00241.nxml--HGNC_Gene_Symbol
Caption: Integrated DNA Technologies (Coralville, IA, USA). Forward and reverse primer sequences are shown in **Table 1**  Primers for qPCRGAPDHHMGCS1PTGS2GTPBP4EGR1DUSP1KRT34NRG1CLCA2END1OXTRNPR3LIPGACSF2LOXL4HAS2COL1A2CYBRD1ADASOD2PTGER4GPX4HMOX1TGFB1IL6APOEMSMO1KISS1NFE2L2

Paper: PMC9951969
